Source: Rummagene, which extracts columns of genes from supplementary tables. Genes are given as human symbols even where the study used another organism, and not in the table's order.

Genes (8): FOXO1 LRRN1 ANK1 UACA HAS1 TARBP2 MAP3K12 UTS2
Column: 41598_2024_Article_61840.nxml-Table_4-Gene

Genes (658): NOXO1 OBSCN DCXR REG1B TSC2 TLR1 ATP6V0A1 C20orf96 ZNG1E CIMIP2A EPS8L3 CYP3A5 DSPP HRNR CCNK PRLR PKD1L2 POLD3 PZP TRIM49 HGFAC PAPOLA PRM3 GOLGA6C RAB44 EBF3 CATSPER2 DNAH14 APOBEC1 PABPC1 TRAK2 GBP5 CDK11A RP1 KIAA0586 HTRA1 CHEK2 FAM209A TSLIG3B COL18A1 GPR151 DHDH DROSHA PCDHB16 ANKRD36 NMUR1 TBPL2 SUGP2 CTAGE9 PTH2R ALDH1L1 DNAH12 ZNF717 CHRNA2 ADGRL1 MAP3K1 PRC1 FCRL5 ERICH6 C9orf43 BTN2A1 FGFR3 SIPA1L2 CAMSAP2 RP1L1 ITSN2 NUDT7 CPLANE1 HEATR5A DEUP1 SFXN2 PRUNE2 MYO1C SCN4A SLC9A3 SYDE2 TRMT10B ZNF835 NDUFS7 MYOC TMEM232 ABCA7 TNFAIP6 ZNF114 IGSF10 GOLGA6L2 PPP1R42 SERPINI2 HEATR5B TRIP11 SLX4IP FLG RGS12 SFRP5 ZNF229 SDSL BRCA2 PCDHA8 CSPG4 PAK5 ADPRH TBC1D32 CAPN10 ABCA8 MROH8 ADCY10 OTOP3 TUBA3C SLC60A2 FZD8 PNPLA7 PKD2 CLIP1 SLC5A4 TAF2 PLCG1 CWH43 MUC17 PPP1R37 EMILIN2 PCGF3 BICDL2 P2RX2 SIGLEC5 CYP26C1 OR4D10 ZNF277 TMEM252 SLC12A9 SLC9B1 CROT FRY RAB2A HYDIN MPHOSPH10 B3GALNT1 CRYBA4 TRIM58 ZNF469 XIRP2 HEXA SPNS3 IRX3 ZNF471 PCDHGB4 OR2T33 OR4Q2 PPID MST1 TRIT1 SPTBN5 NOTCH2 MYH1 SI CERS1 ERAP1 IFNW1 OR14A2 SPATA31E1 MS4A6A GOLGA6A VSIG8 CLBA1 ECT2L RNF168 ATP2A1 OR6C70 UGT2B4 TRIM45 PNPLA5 PYGM RIMS1 VILL PRAM1 BEST4 CHD7 NEK11 PPL AGMO OR52H1 CDC14C GARIN4 RGPD4 MYH8 ERCC1 ABHD15 TBC1D31 NID2 ADD1 TMEM25 RPS15A CTC1 ZNF860 ABCA10 CFAP90 UQCRC1 CD93 RAD50 TRANK1 NTRK2 SPAG9 CASQ1 DHRS7C NBPF1 TCF21 DNAH2 TATDN1 ACSM2A FCGBP FLG2 SPEN MYH3 CCDC196 KCNK16 PROB1 GFY POLR2B HAS1 CD33 ZNF528 PLCB3 ADCK2 KRTAP10-7 NIFK GPAT3 CNTNAP3 ZNF417 KCTD18 IQGAP3 LAMC3 CCDC183 TMC7 VIT ZNF611 BCL9L TMEM247 NBPF4 GCKR TAF1A ZNF660 LIME1 SNAPC1 KEAP1 CFTR ATG4C RAB5B POLG PRR12 CASP4 IFIH1 LGI4 OR2A7 DDX11 GPR152 EML3 ZAN SLC4A3 MERTK TYRO3 CELSR1 PXDNL PCDHB7 AGBL5 FAM193B VPS13C OR6C68 EPG5 SLF1 AGAP3 MIB2 MUC19 HASPIN TXNDC15 GRIN3B HERC1 CCT4 C1orf167 PCDHA4 EFCAB13 ZSCAN31 PATJ CCDC187 OR11H2 QRFPR SIGLEC1 SYNM WASHC2C TNFRSF10A OR2T27 ART5 RASAL3 LCT JMY OR2T12 DUOX2 CNIH3 MYOF TANC2 ADAM29 INF2 SLC5A11 C1orf141 INPP5B PDPK1 FCN3 GGTLC2 S100A2 FUBP3 ABHD14B CPAMD8 MTMR2 EXO1 CANX PHOX2B MCMDC2 ZNF865 KRT32 SLC14A2 SYNPO2L CCDC66 BAIAP3 KRTAP10-3 RETSAT ANKRD30A HDAC10 CMYA5 ALG8 FER1L5 MYH7 KDM4A ISYNA1 AGAP4 GPRC5D JSRP1 TMPRSS9 MEGF6 MTA3 OCEL1 LAMC2 CD177 PRDM2 GALP CNTLN ATR CLEC11A OR2M3 CSMD3 DNA2 ECHDC2 SCAF1 FLYWCH1 DNAH9 NEIL1 PAK4 ZNF880 TOGARAM2 UACA SYNGR2 AGRN SFTPA2 L1TD1 ZNF555 FBXW10B ZNF28 MGAT4D NBAS SEMA4G AHNAK2 CATSPERQ NEB FNDC7 LPA NEBL STAT1 MUC16 NLRP8 CCDC63 KIAA1549L ANKRD27 OR4A47 TRIOBP SKA3 SPINK5 POLN PCDH10 DNAJC4 CRAT SLC4A5 IDUA CCDC144A RGPD3 SYNE1 RIN2 LY75-CD302 SYCP1 NPIPB2 ZDHHC11 PDIA2 ADAMTSL1 TCHH MLH3 ITLN2 DNAJA2 ANO4 PKD1 EVL TDG HRCT1 KRTAP5-10 PHETA2 COX18 USP39 SLC34A3 OR11H1 ASCL4 CCDC17 GCNT3 CFAP276 TSPAN8 COL6A5 KIF25 RGS11 CCDC87 PITRM1 LDB3 NUP214 DCHS2 ZNF429 KIAA0040 ZNF875 DENND1C ROS1 OR2T8 ARID3C IFNE ZNF585B PRMT2IP TMEM67 DCDC2B NIBAN1 ULK4 PRCC ARL8B PKP3 BTN3A3 GREB1L RP9 SCN11A PIK3C2G KMT2C IL1B OLA1 FGFRL1 PPP1R3E SH3BP2 POTEH SLC49A3 AMZ2 RCCD1 TEX14 KLHL36 EP400 DNAH3 MESP1 APOBEC3D F10 ST6GALNAC4 C1orf52 IL17RC C1orf185 C9orf152 RABL6 ABCC12 OR4F17 RERGL ZNF99 KDM6B ZBTB10 PIWIL3 MAPK12 SMIM1 BLTP3B WNT7B DHRS7B EYS TMEM132D EFCAB5 SLC75A1 CRYBG2 ZNF729 FREM2 SIGLEC11 RGPD8 UNC5B SPATA4 CSNK1A1 GNPTAB PRODH2 KIF20B SYNE3 CIMAP2 LZTR1 NRAP TRMT44 TGM6 MUC5AC DNAH7 ERCC5 MUC12 ORAI1 IFI44L DDX20 PTPN23 KRTAP19-3 ARHGEF11 RBM43 LRTM3 TEX15 PODNL1 ASCC1 CDKL1 MFF TRPM4 PDE11A ABCA13 FAM186A RNASEL OR11H12 NOD1 SETD1B OR51G1 PTTG2 PCDHGB5 TRIM5 WASHC2A KSR1 TRRAP CCDC7 ZNF737 GDF1 TBC1D8 DNAH6 DNHD1 CUL1 NIPSNAP3A MTCH2 DSCAML1 SLC35G2 ENGASE ZNF440 ASB15 GGT1 MYO15B CPA4 RIN3 SCARB2 MYRFL TP53I3 RHBG BOD1 BUD23 ITPR3 VPS13B ST3GAL6 WDR64 FAM135A H1-6 IVL YARS2 KCNJ18 CAPN2 DENND4B INSL6 SCART1 CTAGE6 BIVM-ERCC5 DSN1 MUC5B EBLN2 MYH15 SIX3 CLCNKA PKHD1 ENDOU MORN1 IL4I1 NDUFV2 USP17L18 SYNE2 TTPA DSC2 HSD17B2 MADCAM1 PLIN4 SFI1 KRT36 BRSK1 DMBT1 PCSK7 CARD14 PPP1R15A AK7 ADGRE2 LY75 NHSL3 NT5C1A HAVCR1 PCSK4 DLEC1 PASK FOXK2 U2SURP LRRC28 KRT76 TDRD9 SYNGR4 DST ALKBH8 EPPK1 ANO7 ODF2L PIK3R6 SLCO4A1 SPAG4 STARD9 CYP2C18 ZNF844 MUC3A HTR3B KLK14 DNAAF5 TMEM79 BICRA SRSF4 CRYBG1 WDR74 ANO5 WDR87 ALS2CL TSNAXIP1 SERAC1 OR2T35 KMT2B TRIP6 CEACAM19 MAMDC4 CNGB3 ABTB1 HOMEZ ZNF506 HNRNPAB FBXW8 ZNF107 FHOD3 AIRE CEL POLQ ARVCF
Column: 41598_2024_61840_MOESM1_ESM.xlsx-SD1-Unnamed_0

Genes (898): LIME1 PRC1 TCHH OR2T35 ZNG1E FUBP3 RP1L1 MROH8 OR2T27 SPATA4 ZSCAN5B PHETA2 SMOX HMCN2 NBAS FLG ELMOD2 SLC4A3 PCDHB16 CASP4 WDR27 FAM135A RGPD4 DSN1 CCDC183 MUC5B WNT7B PCDH10 APOBEC1 H1-6 REG1B DENND4B PXDNL CCDC30 PPP1R37 NID2 BOD1 MST1 NCOR1 FAM111B DSC2 IL17RB UNC13B IQGAP3 ALG8 DEUP1 PPID PLCB2 CHRNA2 KRT32 LGALS8 ABCA8 GOLGA6A FGFR3 AIRE RNASEH2B MAMDC4 ANKRD27 RHBDD3 ADAM29 PRCC MYH8 ALS2CL ZNF844 CTAGE6 CRYBG2 AFF3 FGFRL1 OCEL1 KMT2B MESP1 TSPAN8 PCDHGB5 PIWIL3 TUBB8B QRFPR IRX3 RGPD3 ZNF883 CAPN10 OR4F17 FBXW10B PHOX2B ZAN OR5L2 ZNF99 PKD1 PTTG2 NLRP8 ZNF28 CDC25B AGAP4 TRMT10C TUT4 PGM1 RPS15A GALP CCT4 POLR2B F10 SPTBN5 OR2M3 ACKR5 RGPD8 ADAMTS7 PAK5 CCDC17 KIAA1549L DNAJB7 ABCA10 POLG CCDC198 SLC34A3 DST CFAP276 RNF111 GARIN4 ANO7 CLIP1 C19orf25 TMEM25 SEMA4B FAM186A MTCH2 AGRN PLCB3 FCRL5 BCL9L ZBTB10 ITPR3 FOXK2 ATP13A5 C9orf152 ZNF528 SMIM41 LPAR6 ZNF229 ADCK2 ODF2L PASK ANO4 INPP5B CCDC196 DSPP ERCC5 UBXN6 SRSF4 RASA4 MYO15B PCSK4 PTRH1 CYLD KRT36 TRIP6 EVL OLA1 GGA3 PZP TDG UEVLD NBPF4 BIVM-ERCC5 POLD3 SCN4A IFNW1 USP39 GOLGA6C IVL MYH1 MROH2B ANO5 SKA3 CST3 OR8B3 CCDC7 EYS HEXA CSMD3 PTPN23 C9orf43 KCNJ18 MEGF6 FAM228B KLHL36 RGS11 HRNR ZNF114 SDHA TBPL2 CIMAP2 AKNAD1 LGI4 PROB1 MYOC OR11H1 MFF CLCNKA SCARB2 SYCP1 HAVCR1 TMEM82 ACSM4 NBPF1 GBP7 SLC5A4 TGM6 KEAP1 DENND1C GPR152 EMC10 HAS1 B3GALNT1 SH3BP2 RPUSD2 PLIN4 RAD50 NRAP TMC7 RHPN2 PTH2R MUC12 OR2A7 KSR1 ORAI1 POLN FREM2 APOBEC3D IL4I1 ARVCF LZTR1 ISYNA1 ACIN1 TRIM61 SPAG9 NOTCH2 BFSP1 WDR87 HASPIN VSIG10L2 FADS6 NPHS1 KCNK16 CHD7 KCTD18 EFCAB13 ULK4 PRM3 LAMC3 DUOX2 DNAH2 ARL8B ABHD15 POLQ CASQ1 EPG5 ZNF471 SLC9B1 FBXW8 OR4Q2 WASHC2C MUC3A A2ML1 PAAF1 FER1L5 CNIH3 SLX4IP HEATR5A DYNLT2B SYNE2 EBLN2 KCNMB3 OR5H15 ADCY10 AMZ1 CD177 PDE4DIP TRIP11 CCDC144A ALDH1L1 TMEM132D OR10A7 KRT76 LRTM3 B3GNT3 LCT CLEC11A DLEC1 CCDC39 HS6ST1 NTRK2 NMUR1 OR5M9 RNASEL CTAGE9 ZNF555 SUGP2 DUSP16 TNFAIP6 OR2T33 ZNF660 SYNGR2 CWH43 FAM86B2 DNAJC4 NUTM2D TRRAP DNHD1 MAPK12 OR2L8 MADCAM1 TRIM58 C1QTNF8 ZBP1 TUBA3C CANX TRIM64B TRIT1 ARPC5 MS4A6A LAMC2 SIGLEC5 DNAJC16 ZNF417 CRYBA4 HGFAC EXO1 MYH3 BTN2A1 IFI44L PHACTR4 MS4A2 RSPH3 CYP26C1 KLHL35 ANKRD30A CPAMD8 OBSCN ATR PKHD1 IFNE CYP2A7 OR4A47 HR GPC2 LDB3 TTLL3 TRMT44 GOLGA6L6 MGAT4B TPTE CNKSR1 VPS13B DCBLD1 KIF25 BEST3 PKD1L2 RP9 CYP3A43 DCDC2B PNPLA5 NBPF12 OXGR1 C4orf50 OR4D11 CNTNAP3 RAB44 CDC14C TANC2 ADAMTSL1 MTMR2 OR4Q3 EEPD1 REXO4 HTR3B CYP4A22 NDUFV2 DNAAF5 ABCA7 ALK DDX11 NLRP1 ATP6V0A1 DHX38 PIK3R3 MUC17 FCGBP ABCA13 CCDC187 UNC5B LOXHD1 OTOP3 TTLL6 ASB15 RIN2 FAM81B KRTAP19-3 LRRC28 DNAH9 KRTAP10-3 RETSAT OR4D10 DHRS7C TSNAXIP1 FAM90A1 TMEM79 TUBB8 ROS1 PHKB LRRC9 SFTPA2 BICDL2 ZDHHC11 NMRK2 ZNF469 DCXR ARID3C ATXN3 IFIH1 FLYWCH1 CLBA1 PCDHB7 FRAS1 SPAG5 TRIM45 IDUA ZNF717 ADD1 FGFR4 ADGRE2 HNRNPAB ZNF611 C1orf167 COX18 PRMT2IP SPATA31E1 SCAF1 KIAA0586 TAF2 SEC24C PCDHA8 ANXA9 CCDC66 CNGB1 ZNF571 CELSR1 TDRD9 PCDHA4 PFKM CD33 CSPG4 COL18A1 PDE11A PNPLA7 SLC35G2 NUTM2B CATSPER2 INF2 NHSL3 AGAP9 ERICH6 JAML ASCC1 OR2T8 GOLGA6L2 PITRM1 JSRP1 LRRC45 HTRA1 ENPEP FRY ZNF585B ATP10B CMYA5 FRMPD2 SPEN ZNF599 ABHD14B BPHL C1orf141 DNA2 HYAL4 UGT2B4 OTOA ZNF664 PABPC1 EMILIN2 CPNE1 GDF1 H1-10 GPAT3 TCF21 TRMT2A OR11H2 TATDN1 C20orf96 ART5 HSF1 ACSM2A SLC49A3 HERC1 CRAT ECHDC2 MAP3K1 CFAP99 CYP2C18 TRIM49 RCCD1 PPP1R3E RIPOR3 CEL CYP2A6 BTN3A3 EFCAB5 CD93 TSC2 RP1 CAPG KDM6B GRIN2A CNTN5 MGAT4D P2RX2 TEX14 IFNK EMC9 HDAC10 CHLSN NPFFR2 SLC12A9 PYGM EPS8L3 FANCM DNAH7 HEATR5B SLC60A2 SIGLEC1 ERAP1 UACA CSNK1A1 ITLN2 SLC14A2 SCN2A HPGD PRODH2 LEKR1 SHISA5 TBC1D31 RABL6 WDR64 OR2T12 DNAH14 ZNF880 SETD1B MLNR CIMIP2B DMBT1 EML3 SLC22A14 SERPINE1 S100A2 CHEK2 HTR2B ZNF77 AGAP3 FMO2 CUL1 TRIOBP CC2D2A CCDC191 PLCG1 ABCC12 L1TD1 BRCA2 FOXD4L4 TEX15 NEB KMT2C HORMAD1 SYNE3 OR1J1 CTC1 STARD9 TMPRSS9 MOK CIMIP2A UPP2 RNF168 OR6C70 ASCL4 PKD1L3 PODNL1 VPS13C LPA RGS12 BLTP3B TMEM41A PPL RHBG ADPRH PDPK1 PCDHGB4 ZNF506 HOMEZ SLF1 ANKRD36 GFY MUC5AC MYRFL MTA3 FZD8 SLC4A5 ENTPD2 AKR7L RAB2A ITSN2 PIEZO1 NT5C1A RBM43 LY75 CFAP90 CFAP96 DNAH3 IGSF10 SLC75A1 TMEM247 TAF1A ZSCAN31 CARD14 GPRC5D TYRO3 CCDC87 STAT1 SLC7A8 CNGB3 SPINK5 BRSK1 CDKL1 DDX20 SDSL GCKR TTLL10 PIK3R6 PCGF3 PIK3C2G CNTLN EBF3 MPHOSPH10 GPER1 FOXD4L3 HYDIN CERS1 USP17L17 OR52H1 HRCT1 INSL6 UTP20 KIF20B LY75-CD302 GGT1 FASTKD1 CMTR1 PLSCR5 AMZ2 SI GYPB FLG2 NOD1 MYOF BICRA HSD17B2 AGMO WASHC2A AUNIP LTK BUD23 TBC1D32 ELOVL5 RIMS1 PATJ OAS3 C1orf52 ZNF440 MOGAT1 CDK11A TNFRSF10A FHOD3 FGL1 DNAH1 NOXO1 U2SURP PRAM1 TSLIG3B MLKL DNAH12 SYNPO2L ENDOU ECT2L TRANK1 ITSN1 SYNM NEK11 EP400 VWA3B SFRP5 OR51G1 GPLD1 VIT ZNF429 MYO1C DNAH6 MCMDC2 MUC19 ZNF875 GRIN3B MUC16 SEMA4G ZNF860 CRYBG1 RAVER1 MERTK JMY RERGL SLC5A9 ABTB1 UQCRC1 ZNF865 USP17L18 TXNDC15 NUP214 WIPF3 GBP5 GREB1L HERC6 PAPOLA ARHGEF11 FAM193B PRUNE2 FCN3 GNPTAB VNN2 CAMSAP2 PRR12 DCHS2 ZSWIM1 TRIM37 OR4D1 NXNL2 SLC9A3 SYNE1 SNAPC1 CPLANE1 TRPM4 NEIL1 CALHM2 DNAJA2 LVRN TMEM252 ST3GAL6 KDM4A SERAC1 NIFK RAD52 CATSPERQ FAM234A SLC5A11 PDIA2 TTPA GCNT3 CCDC40 DHRS7B PCSK7 KRTAP5-10 VSIG8 SYDE2 H2AC12 ZNF277 BAIAP3 PRKD3 NIBAN1 ADGRL1 SMIM1 SPESP1 AGBL5 GPR151 KLK3 TRMT10B FNDC7 CYP3A5 PPP1R15A CIAPIN1 SIX3 OR13C5 MLH3 DSCAML1 MSR1 ERCC1 WDR74 CCDC63 DROSHA KRTAP10-7 ROM1 ARHGAP39 ZNF418 NEBL OR14A2 RASAL3 CROT ANKRD36C CCNK OR6C68 GGTLC2 UNC13C EPPK1 RIN3 CFTR TMEM67 CCDC121 SIPA1L2 CPA4 ELAVL3 PKD2 ENGASE HNRNPA1L2 YARS2 ST6GALNAC4 SCART1 NUDT7 XIRP2 PKP3 MORN1 SIGLEC11 RAB5B PRDM2 TMEM232 C1orf185 ATP2A1 FAM86B1 ZNF544 CEACAM19 PCDHB13 IL17RC OR11H12 POTEH GP1BA ATG4C BEST4 ZNF107 TLR1 DHX37 TRAK2 NDUFS7 AHNAK2 THRAP3 SCN11A TBC1D8 CHRNA4 VILL DHDH EBF4 TP53I3 SERPINI2 MYH15 IDI2 SPNS3 COL6A5 NSD2 SPAG4 MYH7 SLC23A2 ZNF737 PRLR ALKBH8 NIPSNAP3A NLRP13 MIB2 FCRL6 IL1B ELFN1 TRIM5 SLCO4A1 SFXN2 EME2 PPP1R42 ANKRD20A1 NPIPB2 STRN3 SELP KLK14 CAPN2 ZNF729 TOGARAM2 SYNGR4 SFI1 ZNF835 KIAA0040 GSTO1 AK7 PAK4
Column: 41598_2024_61840_MOESM1_ESM.xlsx-SD2-Unnamed_0

Genes (658): TRRAP FLYWCH1 SIGLEC11 REG1B HTR3B RIN3 WDR64 GPAT3 EFCAB13 SMIM1 SYNE1 CAMSAP2 RGS11 FAM135A HRNR PCDH10 EMILIN2 PKHD1 BICDL2 SPATA31E1 VPS13C ATP6V0A1 MIB2 KRT36 EPS8L3 PLCB3 OR4A47 NEB JMY PRR12 SFXN2 ABCA8 C9orf43 APOBEC1 HASPIN TBPL2 CNTLN EBLN2 CYP26C1 SLC5A11 RETSAT PDIA2 DDX11 RAD50 CRYBG2 UNC5B NBAS MFF USP17L18 TMEM79 DSN1 ABCC12 APOBEC3D ZBTB10 FER1L5 FCGBP BUD23 MYRFL ARHGEF11 SFTPA2 OR2M3 RNF168 C1orf167 SCART1 TRIP6 FUBP3 CCDC183 SYNM PDPK1 SLC9B1 PCDHA4 POLN P2RX2 KMT2C POLD3 KCNK16 OR2T8 SIGLEC5 DNAJA2 PRCC TSLIG3B ZNF880 GCNT3 COX18 KIF25 KCNJ18 QRFPR RAB5B TEX15 MUC12 GARIN4 CSPG4 ALDH1L1 ZNF528 SLC4A5 DNAH3 DCHS2 GOLGA6A SFRP5 TMEM232 MYH8 STARD9 PRDM2 PDE11A SRSF4 ODF2L CPAMD8 DSPP ST3GAL6 ARID3C OTOP3 H1-6 WDR74 ZNF429 CCDC187 NOD1 PROB1 ZNF717 TGM6 RGS12 LDB3 GPR151 DSCAML1 ADPRH RP1 NLRP8 POTEH ULK4 MAPK12 IFNW1 BAIAP3 EPPK1 ATR MUC19 OR2T27 FCRL5 NHSL3 ECT2L FBXW10B NUDT7 RERGL BEST4 HOMEZ AGRN KRTAP10-7 SETD1B CCDC7 IGSF10 RGPD4 TP53I3 SPINK5 OLA1 GGT1 SLX4IP ZAN OR51G1 LY75 SDSL NEIL1 MLH3 COL6A5 ACSM2A CD177 NIPSNAP3A HGFAC TUBA3C RAB44 DLEC1 TANC2 OR4Q2 KRT76 CMYA5 IL1B FAM193B BCL9L LRRC28 PAK5 NOXO1 L1TD1 RBM43 CSMD3 SFI1 DNAJC4 ENGASE LRTM3 PCDHGB5 OR6C68 NBPF1 C20orf96 GFY FNDC7 CELSR1 POLG ZNF28 RABL6 PKD1L2 MADCAM1 FREM2 SIPA1L2 BLTP3B EBF3 SLC12A9 DMBT1 ITSN2 DHRS7B DNAH6 DNAH9 WASHC2A OR11H12 PRAM1 NDUFV2 SYNE2 ERCC1 GOLGA6L2 PIWIL3 RNASEL ANKRD27 MCMDC2 OR2T12 ZNF229 ZNF865 MYOC DEUP1 HDAC10 FLG PXDNL FAM209A YARS2 ASCL4 GNPTAB RCCD1 PIK3R6 ZNF875 TRIOBP EML3 PCDHB7 KSR1 LZTR1 ZNF506 OBSCN WDR87 SERAC1 NOTCH2 PHETA2 NMUR1 OR4F17 LPA KIAA0040 VPS13B CDC14C GCKR KEAP1 MTA3 EYS CTAGE6 PZP ADAM29 DCDC2B C1orf52 GOLGA6C PLIN4 ASCC1 BICRA ALG8 CCDC66 ANO7 DNAH7 ABCA10 SEMA4G PRODH2 TATDN1 RP1L1 CSNK1A1 PPID IFIH1 ZSCAN31 ZNF469 AGMO JSRP1 OR14A2 DENND4B PCDHGB4 ANO5 GREB1L CWH43 CUL1 AGAP4 OCEL1 DCXR TRANK1 TRIM5 FHOD3 LAMC2 PRLR ANKRD30A SYNE3 PITRM1 NUP214 OR2A7 KDM6B ZNF114 HEXA DNAAF5 PIK3C2G MTMR2 MERTK POLQ ZNF417 MYH1 TAF2 MUC3A HYDIN ABTB1 SLCO4A1 FZD8 CDK11A ST6GALNAC4 SKA3 MUC5B IQGAP3 KLHL36 DNAH12 RHBG CYP3A5 RBM15 VILL KIAA0586 GPRC5D FLG2 SCN11A NTRK2 CTC1 TDRD9 PPP1R15A PCDHA8 TRMT44 MAMDC4 TNFRSF10A SYNGR4 SYNGR2 ZNF99 AMZ2 EP400 GALP SPAG9 ZNF471 CNGB3 ERICH6 HEATR5A ADCK2 C1orf141 CFTR OR11H1 U2SURP MS4A6A C1orf185 EVL ART5 PASK DHDH TRIT1 CD33 SLC4A3 RAB2A SLC34A3 PCSK4 BIVM-ERCC5 POLR2B CLIP1 HAS1 ATP2A1 ZNF729 TRIM58 ZNF660 CCDC63 CERS1 ALKBH8 CCDC144A HTRA1 CCDC17 UQCRC1 ITPR3 XIRP2 TLR1 KMT2B CANX STAT1 HRCT1 DDX20 GPR152 CPLANE1 CRYBA4 BRCA2 CAPN10 ATG4C PTTG2 CFAP90 CHEK2 SCAF1 PPL BTN3A3 NDUFS7 CDKL1 PRM3 KCTD18 PPP1R37 SPTBN5 TMPRSS9 FRY ANKRD36 ALS2CL TDG MYH15 INSL6 LY75-CD302 RP9 AIRE NIFK SUGP2 PPP1R3E RPS15A HNRNPAB IL4I1 SERPINI2 IRX3 ZNF835 CRYBG1 DROSHA SLC35G2 PAK4 CYP2C18 COL18A1 ZNF440 PRC1 PLCG1 CNIH3 TSPAN8 HAVCR1 CATSPERQ PODNL1 SLC49A3 CLBA1 ZNG1E ABCA7 SLC60A2 IDUA NRAP CRAT TMEM67 CAPN2 SLC75A1 PKD1 PTPN23 ERCC5 CHD7 TCHH TEX14 KRTAP19-3 AHNAK2 CD93 ADGRL1 UGT2B4 ZNF860 PCGF3 HSD17B2 PHOX2B PABPC1 INPP5B SPEN BRSK1 CIMAP2 MYH7 CASQ1 SPAG4 CPA4 MAP3K1 TMEM25 MGAT4D TBC1D32 CCDC87 KRTAP5-10 BTN2A1 TOGARAM2 DUOX2 SPNS3 ERAP1 SLC5A4 LCT PKD2 OR2T33 ABCA13 CFAP276 TRAK2 ZNF585B ECHDC2 TMEM132D NIBAN1 SIX3 CCDC196 PAPOLA GDF1 LIME1 PYGM RIN2 PRMT2IP EXO1 C9orf152 DENND1C CEACAM19 UACA ENDOU TTPA TSC2 MEGF6 FBXW8 IL17RC CEL MORN1 DNAH14 OR2T35 SCN4A CASP4 SIGLEC1 F10 ANO4 FAM186A SI TRIM49 PTH2R ORAI1 SYCP1 SYDE2 CCT4 MYOF CTAGE9 OR6C70 CHRNA2 MPHOSPH10 SLC14A2 IFI44L DHRS7C LAMC3 SCARB2 EFCAB5 MROH8 OR4D10 USP39 ADGRE2 TMC7 PRUNE2 MUC5AC KLK14 TBC1D31 INF2 NEBL RGPD8 KRTAP10-3 OR11H2 S100A2 TBC1D8 AGBL5 FCN3 ZNF555 MUC17 ASB15 FGFRL1 MYH3 TSNAXIP1 AK7 MESP1 TXNDC15 FGFR3 KRT32 SLC9A3 ARVCF SYNPO2L NT5C1A SNAPC1 ZDHHC11 NBPF4 TCF21 ADD1 ITLN2 AGAP3 LGI4 ADAMTSL1 OR52H1 DNA2 RIMS1 CCNK DNHD1 MTCH2 ADCY10 HSPA2 ROS1 SLF1 PCSK7 PKP3 DSC2 ABHD14B GBP5 B3GALNT1 TMEM252 TRIP11 RGPD3 RASAL3 PPP1R42 CATSPER2 CROT ZNF107 MUC16 BOD1 VSIG8 TRPM4 TRIM45 WASHC2C ABHD15 HERC1 FOXK2 VIT MYO15B KIAA1549L TMEM247 ZNF844 CNTNAP3 PNPLA5 CARD14 MST1 IFNE HEATR5B PNPLA7 DNAH2 GGTLC2 CLEC11A NID2 DST TRMT10B NPIPB2 ZNF277 SH3BP2 TYRO3 KIF20B SPATA4 MYO1C ARL8B NEK11 KDM4A PCDHB16 PATJ CLCNKA TNFAIP6 IVL ZNF737 TAF1A EPG5 CIMIP2A GRIN3B ZNF611
Column: 41598_2024_61840_MOESM1_ESM.xlsx-SD5-Unnamed_0

Genes (898): SLC12A9 SLC5A9 CCDC30 ZNF418 CAPG SI CYP3A43 ERAP1 CST3 SPEN TRPM4 ANKRD30A HRNR TRANK1 OR51G1 FAM228B PDE4DIP TNFRSF10A ARVCF OR10A7 FBXW10B RBM43 DNAH14 FREM2 ALDH1L1 FAM186A WDR74 CARD14 ASCL4 ABCA13 SLC49A3 SIGLEC1 OLA1 ST3GAL6 TTLL3 TSNAXIP1 KIF25 VSIG10L2 CPNE1 HDAC10 HYDIN IL17RC RERGL KLK14 PAAF1 GARIN4 TRIM58 TMEM41A ZAN HMCN2 SCARB2 ST6GALNAC4 L1TD1 ARID3C ITPR3 ATP2A1 TRIM5 WASHC2A RAVER1 LRRC45 C9orf152 PTTG2 SEC24C VSIG8 KLK3 ZNF114 ALS2CL ABTB1 CUL1 ENDOU TEX15 HOMEZ RBM15 ALG8 CFAP90 CCDC144A WIPF3 TUBB8B AGAP3 FAM86B2 MUC5AC UNC13C ARPC5 KDM4A CFTR NUP214 STRN3 EBF4 RNF168 SPAG5 MGAT4B CAPN10 ACSM2A ZNF737 FAM111B TRIM49 MYOC TSLIG3B MS4A6A TRIM45 RIPOR3 OR11H2 RAD50 OR13C5 PIK3R3 BFSP1 KRT32 CLBA1 GBP5 FLYWCH1 OR52H1 CCDC66 FCGBP CEACAM19 B3GNT3 SLC5A4 CYP2A6 TCHH DSPP PLSCR5 TP53I3 AGAP9 ATP10B IFIH1 DHRS7B PRLR CYP2A7 PCDHB13 IL1B CATSPERQ BEST4 MUC16 SYNE2 OR14A2 MSR1 CERS1 EEPD1 JAML SLC9A3 LAMC2 RABL6 NEBL DEUP1 OR2L8 PPP1R42 SYNPO2L CD93 OTOP3 MS4A2 PRKD3 GFY PIK3C2G UGT2B4 PRR12 C19orf25 DHDH CNGB1 CTAGE9 CDKL1 RP1L1 ZNF835 OR2M3 RIN2 SYCP1 VPS13B ROM1 PNPLA7 CEL CRYBG2 EVL SLC35G2 ASCC1 CCDC121 KEAP1 ABHD14B DNHD1 NEB ANKRD20A1 RCCD1 OR4Q2 PKD2 GCNT3 DCXR DHX38 GOLGA6L2 PCSK7 CIMIP2B IFNK MFF NIPSNAP3A MUC17 SERPINI2 CCDC39 KMT2B SLF1 UNC13B GBP7 CRYBA4 MYH3 CCDC7 PRC1 CYP2C18 C1orf167 HEATR5A DNAH12 SIX3 KCTD18 EP400 TBC1D32 COL18A1 NBPF4 PRAM1 MLNR NPFFR2 CYLD NXNL2 FMO2 ZNF880 CCDC187 CSMD3 NBAS H1-10 TANC2 ZNF229 SDHA FER1L5 SELP GGA3 RP1 MYH8 CRAT FLG RGS11 C4orf50 CIMAP2 USP39 DUOX2 OR8B3 PLCG1 ATP6V0A1 ART5 CELSR1 TRIM64B C1orf141 PPID BCL9L CHLSN MCMDC2 POLD3 PCDHB7 HRCT1 HNRNPA1L2 PCDH10 SLC4A3 NOTCH2 GRIN3B ITLN2 CYP4A22 AMZ2 DNAJA2 TTLL10 IFNE GDF1 RNF111 CDK11A HS6ST1 GPER1 AKNAD1 FHOD3 MAPK12 TMEM67 ARHGEF11 PCSK4 NT5C1A RAD52 RHPN2 LZTR1 CANX CCNK CLEC11A ANKRD36C GP1BA GPR151 TLR1 ZNF107 PCDHA4 PPP1R15A SLX4IP XIRP2 KCNJ18 WDR87 ATP13A5 F10 ZSCAN31 POTEH TAF1A MOK GALP RAB2A C1QTNF8 MLH3 ELAVL3 OR2T8 DENND1C ATXN3 BICRA PZP POLG EPPK1 RGPD4 IFI44L DNAH6 KLHL36 ZNF664 FRAS1 PCDHGB4 CHEK2 EMC9 PIWIL3 ZNF883 AMZ1 CPLANE1 PIEZO1 SNAPC1 AKR7L SEMA4B PODNL1 GOLGA6L6 SLC5A11 ARL8B SMOX RGS12 ZNF28 ERICH6 OR1J1 PTPN23 MYO15B HSF1 POLN USP17L17 PHOX2B INF2 ZNF544 ZNF429 BIVM-ERCC5 MST1 RNASEH2B SPINK5 VIT DNAH2 DNA2 ROS1 TBC1D31 PHETA2 FGFRL1 CWH43 ELOVL5 AIRE OR5H15 SPNS3 DDX20 OCEL1 ADAMTS7 MAMDC4 NDUFV2 PCGF3 NRAP SKA3 NMUR1 SMIM1 AGAP4 CYP3A5 RNASEL CASP4 IDI2 CFAP99 GPC2 BTN2A1 APOBEC3D LEKR1 KLHL35 NPIPB2 TTLL6 GRIN2A HTR2B TGM6 SLC34A3 TXNDC15 ZDHHC11 UACA ENTPD2 CALHM2 ULK4 PAK4 PDE11A SYNGR2 DSN1 FBXW8 EBLN2 PAPOLA TRIP11 RAB5B CLCNKA FRMPD2 CMTR1 HERC6 ADGRE2 GOLGA6A NDUFS7 RGPD8 SETD1B AGMO ADGRL1 OR2T35 CHRNA4 LTK REG1B PHKB BEST3 ATG4C MADCAM1 TMEM82 ERCC1 TRMT2A OAS3 UTP20 U2SURP NIBAN1 SIGLEC5 SLC7A8 PRDM2 HR SCAF1 C20orf96 NID2 MUC5B PRM3 ITSN1 GPLD1 IGSF10 RIMS1 ANO7 ITSN2 KIAA1549L DST GPAT3 ABCA8 CATSPER2 ATR FRY PLIN4 KRTAP5-10 C1orf185 SRSF4 RSPH3 VILL PFKM SLC9B1 DNAH7 ANKRD36 CNKSR1 IL4I1 LDB3 MYRFL H2AC12 KRT76 JMY HORMAD1 MLKL DUSP16 PNPLA5 FNDC7 UNC5B APOBEC1 PHACTR4 CSNK1A1 DHX37 EML3 RAB44 ZNF440 DNAJC4 SIPA1L2 USP17L18 ZNF844 ZNF599 KRTAP19-3 CC2D2A GOLGA6C FAM90A1 ZNF611 CASQ1 TUBB8 EFCAB5 DMBT1 DHRS7C MESP1 ANO5 ECT2L AFF3 FZD8 OR5M9 FUBP3 HPGD MROH8 LY75 NTRK2 SPESP1 ADCK2 ELFN1 PLCB3 OR4D1 ADPRH PTH2R OR6C68 PPP1R37 ANKRD27 PKD1 SCN4A TATDN1 MYH15 SLC23A2 POLQ PKD1L2 IDUA NIFK EFCAB13 SH3BP2 HSD17B2 TMEM247 LVRN KRTAP10-3 OBSCN FAM81B RPS15A ZBTB10 KIAA0586 SPAG9 CIAPIN1 KSR1 TBPL2 TSC2 PLCB2 VPS13C SFI1 ADCY10 MORN1 ZNF277 EXO1 DNAJC16 WASHC2C FCN3 TRAK2 MYH7 DSC2 PXDNL NOD1 CSPG4 BRCA2 MUC12 GGT1 SLC14A2 AGBL5 DCHS2 POLR2B GNPTAB HSPA2 PRMT2IP ZNF571 EME2 PROB1 CCDC191 ZNF865 HGFAC MYO1C MUC3A ENPEP OR2T27 MGAT4D ZNF729 MROH2B INPP5B INSL6 LOXHD1 SCN2A ZNF506 DNAJB7 HTRA1 FOXD4L4 MEGF6 RPUSD2 TDRD9 CCDC17 ECHDC2 FOXK2 TMEM79 DNAAF5 RHBDD3 PATJ P2RX2 DLEC1 HEXA EBF3 CNGB3 REXO4 ABCA7 CHRNA2 FGFR4 OR2A7 JSRP1 SEMA4G TMEM252 TOGARAM2 PCDHGB5 YARS2 PRODH2 ZNF860 IL17RB CCDC198 NUDT7 RIN3 WDR64 KDM6B TRRAP TCF21 DCBLD1 CFAP276 ELMOD2 BUD23 CD177 LRTM3 ADAM29 KIF20B GREB1L THRAP3 ASB15 ZNF660 TYRO3 ZNF417 DCDC2B SCN11A OR4Q3 ARHGAP39 ENGASE MAP3K1 SPAG4 ALKBH8 CPAMD8 KMT2C ZNF528 TUT4 NPHS1 NHSL3 CCDC196 GPRC5D TMEM132D EPS8L3 TPTE TRIP6 CCDC87 PCDHB16 NLRP13 NLRP1 CNTN5 BOD1 H1-6 AHNAK2 DNAH9 HTR3B ABCA10 CCDC40 CNTLN IFNW1 TRMT10B CDC25B DROSHA ZNF77 PYGM ADAMTSL1 BLTP3B OXGR1 LRRC9 RETSAT NLRP8 ALK DYNLT2B FANCM CRYBG1 ZNF717 SYDE2 BRSK1 PKHD1 SCART1 PASK TMEM232 ZBP1 HERC1 TMEM25 SIGLEC11 NOXO1 SHISA5 SYNM CCDC63 C1orf52 PDPK1 TRIM61 CD33 C9orf43 ZSCAN5B SLC75A1 FADS6 TEX14 SFXN2 FAM234A OR6C70 CYP26C1 RASAL3 FAM135A CIMIP2A PAK5 SFRP5 NEK11 NBPF1 NMRK2 IVL TRIM37 PRUNE2 SERAC1 LRRC28 UEVLD PRCC NEIL1 KRTAP10-7 DENND4B PDIA2 PABPC1 RP9 PTRH1 SPATA4 LCT LIME1 NCOR1 MPHOSPH10 BICDL2 CCDC183 SFTPA2 ZNF469 ACIN1 ANXA9 MOGAT1 AK7 FASTKD1 TRMT10C DNAH1 PITRM1 OR2T12 SYNE3 ODF2L CHD7 VNN2 HAVCR1 TMC7 ORAI1 TTPA GYPB SYNGR4 IQGAP3 LPA UQCRC1 MYH1 LGI4 SLC22A14 AGRN OR2T33 TRMT44 KCNK16 COX18 BPHL OTOA BAIAP3 CROT ADD1 FAM86B1 SLC60A2 ZNF875 ZNF585B CNIH3 FOXD4L3 KCNMB3 QRFPR OR4A47 CAPN2 PPL CTAGE6 RGPD3 NUTM2B NBPF12 ERCC5 B3GALNT1 TUBA3C EYS GPR152 CDC14C CPA4 PKP3 PIK3R6 STAT1 LPAR6 PPP1R3E SDSL MIB2 LAMC3 VWA3B SUGP2 OR4F17 SERPINE1 FLG2 CLIP1 TBC1D8 PKD1L3 ABHD15 DDX11 TRIT1 TNFAIP6 SLC4A5 ZNF471 TDG MERTK SPTBN5 KRT36 EMC10 CNTNAP3 TAF2 OR5L2 ACKR5 LY75-CD302 RHBG PCDHA8 CFAP96 A2ML1 PGM1 EMILIN2 ACSM4 ANO4 TRIOBP GGTLC2 HAS1 IRX3 MTCH2 FCRL6 GCKR OR4D11 DSCAML1 FAM193B UPP2 CMYA5 HEATR5B MUC19 WDR27 TSPAN8 GSTO1 SPATA31E1 KIAA0040 EPG5 FGL1 ZNF99 DNAH3 ZSWIM1 LGALS8 HASPIN OR11H12 MTA3 UBXN6 MTMR2 SMIM41 NUTM2D ZNG1E HYAL4 AUNIP CCT4 CTC1 FCRL5 RASA4 CAMSAP2 NSD2 ZNF555 COL6A5 HNRNPAB ABCC12 BTN3A3 STARD9 SLCO4A1 OR4D10 MYOF TMPRSS9 S100A2 FGFR3 SYNE1 OR11H1
Column: 41598_2024_61840_MOESM1_ESM.xlsx-SD6-Unnamed_0

Genes (8): RRP9 FOXO1 SLC18A2 MAP3K12 TARBP2 LRRN1 CLEC4M GCDH
Column: 41598_2024_61840_MOESM3_ESM.xlsx-S3-Unnamed_1

Genes (12): TARBP2 GCDH SLC18A2 CLEC4M APOBEC4 UTS2 HAS1 RRP9 ARPC5 FOXO1 LRRN1 ANK1
Column: 41598_2024_61840_MOESM3_ESM.xlsx-S4-Unnamed_1

Genes (13): HAS1 MAP3K12 CLEC4M TARBP2 GCDH ARPC5 UTS2 LRRN1 SLC18A2 APOBEC4 UACA ANK1 CHEK2
Column: 41598_2024_61840_MOESM3_ESM.xlsx-S5-Unnamed_1

Genes (11): RRP9 APOBEC4 GCDH FOXO1 ANK1 SLC18A2 UTS2 ARPC5 TARBP2 LRRN1 CLEC4M
Column: 41598_2024_61840_MOESM3_ESM.xlsx-S6-Unnamed_1

Genes (12): ANK1 CHEK2 GCDH TARBP2 MAP3K12 UTS2 LRRN1 CLEC4M ARPC5 UACA SLC18A2 APOBEC4
Column: 41598_2024_61840_MOESM3_ESM.xlsx-S7-Unnamed_1

Genes (10): MAP3K12 GCDH CLEC4M ANK1 UACA HAS1 UTS2 SLC18A2 CHEK2 RRP9
Column: 41598_2024_61840_MOESM3_ESM.xlsx-S8-Unnamed_2

Genes (15): FOXO1 UACA TARBP2 APOBEC4 CLEC4M RRP9 UTS2 ARPC5 GCDH SLC18A2 MAP3K12 LRRN1 CHEK2 HAS1 ANK1
Column: 41598_2024_61840_MOESM3_ESM.xlsx-S9-Unnamed_1

Paper: PMC11166668
